Paper: PMC5202482
Source: Rummagene, which extracts columns of genes from supplementary tables. Genes are given as human symbols even where the study used another organism, and not in the table's order.

Column: v1.xml-Table_4-Gene
Genes (36): ACE, AGT, AGTR1, ANOS1, BMP4, CHD1L, CHRM3, DSTYK, EYA1, FGF20, FRAS1, FREM1, FREM2, GATA3, GRIP1, HNF1B, HPSE2, ITGA8, LRIG2, MUC1, PAX2, REN, RET, ROBO2, SALL1, SIX1, SIX2, SIX5, SOX17, SRGAP1, TBX18, TNXB, TRAP1, UMOD, UPK3A, WNT4

Column: v1.xml-Table_8-Gene
Genes (29): AGXT, APRT, ATP6V0A4, ATP6V1B1, CA2, CASR, CLCN5, CLCNKB, CLDN16, CLDN19, CYP24A1, FAM20A, GRHPR, HNF4A, HOGA1, HPRT1, KCNJ1, NHERF1, OCRL, SLC12A1, SLC22A12, SLC2A9, SLC34A1, SLC34A3, SLC3A1, SLC4A1, SLC7A9, VDR, XDH
